Paper: PMC6202851
Source: Rummagene, which extracts columns of genes from supplementary tables. Genes are given as human symbols even where the study used another organism, and not in the table's order.

Column: 13287_2018_Article_1041.nxml--Primer_name
Caption: A total of 12**3**  Cluster of differentiation proteins (CD) identified in equine AT-MSCs and/or equine BM-MSCs and their characteristics in relation to AT-MSCs and BM-MSCs described in the literatureITGB1CD44ITGAVTFRCNT5ETHY1ENGALCAMITGA1ITGA3ITGA4ITGA5NCAM1CD109F3ITGB3LRP1MFI2PTGFRN
Genes (7): GAPDH, CD34, ALCAM, CD44, THY1, ITGB1, PTPRC

Column: 13287_2018_Article_1041.nxml--Protein
Genes (16): CD109, CD44, NT5E, PTGFRN, ITGA1, F3, ITGB1, NCAM1, LRP1, ITGA5, TFRC, MELTF, ALCAM, ITGB3, ITGAV, THY1

Column: 13287_2018_Article_1041.nxml--Gene_name
Genes (19): MELTF, ALCAM, THY1, NT5E, ITGA3, NCAM1, CD109, ENG, ITGAV, ITGB3, LRP1, CD44, ITGA1, ITGB1, ITGA4, PTGFRN, F3, TFRC, ITGA5
